Gene lists read by software from the paper's tables and supplementary files (Rummagene). Names were converted to human gene symbols, whatever the organism studied; row order is not kept.

Genes (41): CES1, TAS2R7, MYO1D, POLL, KIF16B, PFAS, SPATA13, HIP1R, LARGE1, CCDC9B, LMTK2, AOC2, KLK14, CCSER2, ARPP21, RYR3, PPARGC1B, C3, PABPC3, RASL11A, PADI4, BCO2, ZNF462, POLD3, EVX1, NUDT13, LOXHD1, SLIT1, LAMB4, PLPP2, ANKMY2, CBFA2T2, EXTL1, NTMT2, AEBP1, JMY, METTL26, UMODL1, LYST, SLC30A7, PRX
Column: AIAN-26-983.nxml-Supplementary_Table-Gene

Paper: PMC10789418
